Gene lists read by software from the paper's tables and supplementary files (Rummagene). Names were converted to human gene symbols, whatever the organism studied; row order is not kept.

Genes (9): RPS23, RPS18, RPS19, RPS17, RPS15, RPS20, RPS21, RPS16, RPS13
Column: ANIE-65-e2196422-s001.docx-2-Refs

Genes (8): RPS26, FAU, RPS24, HTR1E, RPS28, RPS27, RPS29, RPS25
Column: ANIE-65-e2196422-s001.docx-3-Refs

Paper: PMC13725571
